Paper: PMC12904836
Source: Rummagene, which extracts columns of genes from supplementary tables. Genes are given as human symbols even where the study used another organism, and not in the table's order.

Column: JCMM-30-e71055-s001.docx-0-Transcript
Genes (7): KLRK1, CD274, ULBP3, GAPDH, ULBP2, MICA, ULBP1
